Paper: PMC13616094
Gene lists read by software from the paper's tables and supplementary files (Rummagene). Names were converted to human gene symbols, whatever the organism studied; row order is not kept.

Column: v1.xml-Table_4-Antibody
Genes (6): CD14 CD34 CD38 FUT4 IL6R THY1
